Source: Rummagene, which extracts columns of genes from supplementary tables. Genes are given as human symbols even where the study used another organism, and not in the table's order.

Genes (1341): PSMD7 GPER1 MSH5 GNAQ BRD4 HOMER3 HMGA2 SHMT2 ERCC1 ERCC2 RPL13 MARCHF8 CHFR RAD21 EMP2 PMAIP1 FBXL2 RPL9 MZF1 NFS1 WDR35 CTTN PSMD1 BSG MRTFA GNAS SMARCD1 SGMS1 STAMBP AREG ING1 STX4 DAXX ARTN STK40 NUP62 SNX1 IP6K2 TMEM69 EIF3M SLC41A1 UBE2Z GSDMD USP13 SMPD4 FOSB ROR1 STRADA PIN1 KIDINS220 CBX3 FCHSD1 PFKFB2 TAOK2 COMT STAT3 ADM OSMR CDKN1A PDK2 TNPO2 GPAT2 SHC1 SUPT16H NFE2L3 BHLHE40 BCL3 ELOB IER3 FGFR1 BCL2L2 NAMPT SKIL NT5C3A MCTS1 DDX11 NHERF1 CCT2 ST3GAL1 USP36 PSMC5 ABCB6 BAG1 GRB10 CALCR M6PR ACP1 SCARB2 IK SH3PXD2A EMSY SGK1 SORT1 APMAP TSC1 KLHL20 MDM4 TOMM20 TSC22D2 CLCN2 ASNS TUBB TMED10 AKR1A1 TUBGCP6 HNRNPUL1 RETSAT RPS4X SEPTIN2 SRI CORO1C ERN1 NFIX CNPY2 ADAM8 SSH1 EFNA5 SLC37A4 CD274 NFYA SON ATP5PD TRIM28 CHKA ADARB1 GRIK2 LRP6 GPI DAB2IP APBB1 STRAP DDX17 SNRPA1 FPGS RASAL2 HMCES CDK19 FBXO32 ANP32A HMOX2 NME1 PPP6R3 MAP3K12 FLII AGO3 CD55 RPS15A NLK CDKN1C ITGB3 PGD SHLD2 SUN1 BAG4 DNAJB6 HDAC6 ERBB3 PSMA6 RNF126 EEF1D RNF141 RALB MEF2A NRN1 PSMD3 PLXNA3 MYH11 PPP2R2A SLIT2 SEMA7A DDX42 GCH1 HNRNPK FEM1B IFI16 CRIP2 ATF4 WTAP HTRA2 UBE2B UQCRB HIP1R CDCP1 MACROH2A1 DNM1L UBE2C SMPD2 WNK1 EIF3I XRCC5 HIPK3 TRIP6 KIF22 RASA4 AURKAIP1 SIPA1L1 MTDH ERCC8 RBM39 PLOD2 COX7A2L TGFBI ATXN7 TNC TCF12 AK4 TBC1D15 XRCC6 SELENOH ASCC3 TRMT6 VTI1B CD47 SLC19A1 METTL3 LIPA MUC1 BCL2L12 CTSA CCNL1 GBA2 USP14 CRMP1 EMC4 TUBA1B AHCTF1 ENPP1 SMC4 POLR1A ATP6V1G2 PFKFB3 CSF1 APC2 MEAK7 NRF1 KIF1B CCDC88A SMAD2 SMOX IGF2BP3 CREB5 DTL YPEL3 GAS6 EIF3G ZC3H13 TFB1M TP53BP1 HDAC1 PARD3 MICAL2 SUMO2 STING1 GON4L DHX38 MUS81 RBL1 CFL1 AKAP13 TAX1BP1 EIF3B CLOCK XPO1 RXRA COQ7 BFAR COL1A1 RAN KNTC1 PDE8A PKP2 PCMT1 RAB7A SMIM26 PML MAP3K7 MED15 MBD1 HJURP FTO EGFR MTO1 BMP4 NSMF PPP6C PARK7 CBFB TNS2 RNF6 THRA PDCD6 METAP2 LGALS3 PHB2 MIF4GD CDK4 EGLN2 GLRX HYAL2 RARA RAD54L ELOVL5 PRCC RPL34 SDF4 AGRN CDH11 ABL2 ADAMTS16 CUL9 NDRG1 BRD2 RUBCN EIF2AK1 CENPL SMYD2 SRCAP PNPLA8 MSRB3 NOP53 WWC3 SETMAR ERBB2 RACGAP1 CYBA ERRFI1 GNB1 RPS3A PBX1 RFC1 CCNK FBXW7 TBC1D16 ELF4 PRKCE MED29 MAN2C1 NAIP CDK5RAP3 RAD23B EPHB2 ARID1B MAX TSC22D1 TNRC6A MTMR11 SEMA4D NUP214 TXNL4B PNPLA2 INIP SIRT1 ANTXR2 CDK6 PRKAB1 SH3GLB1 ASB2 MMP14 HSPB1 ATP6V1C1 IGF1R PPP1R2 VSIR TRIM2 SUGT1 TYK2 CBX5 ARHGDIA MDM2 MASTL GNPTG EIF2B5 PLAAT3 EIF4G1 INHBA MCL1 RPS15 ITSN1 WDR73 BDNF GALNT10 CENPN FRMD6 PFDN6 EVI5 PFKM AAMDC TARDBP PUF60 TRAF7 SCRIB MAP3K11 SERP1 ANXA5 AMBRA1 RPL7 SRSF1 GATAD1 HIC1 CTDSPL APPL2 KLF5 NXF1 TMCO1 FXR1 CIBAR1 PRDX1 ACLY STAT6 HERPUD1 CUX1 PMM2 HSD17B7 TEAD1 SACM1L FASTK DLC1 MTMR1 DUSP10 PSMD6 HIF1A TIAL1 PRDX5 MYBL1 SLC25A10 GAK HUWE1 PSMB8 SHQ1 SLC35C1 RECQL4 LSM8 DUSP1 EXOC5 HIF1AN RBM25 CDK10 SCARB1 RRM2 FOXK2 PLK1 CHEK1 PPM1B LUC7L3 MAP4 SRPK2 TUBB6 SMURF2 CTNNB1 QKI APH1A MYRF FKBP5 ALYREF NUSAP1 PSMC3IP CDKN2C BCLAF1 TNFRSF12A S100A10 INSIG1 LSS PCID2 PYCARD ANXA11 VASP TRAIP REV3L RRAS2 CCAR2 GNL3 RABGEF1 HMGB2 FLNA NECTIN2 BCL2L11 USP49 CTNND1 RHOC NME2 RAP1GDS1 CCT4 LOXL2 PRDM5 CLK3 SLC29A1 FBXO31 VAV1 DEDD2 SPEN SRSF2 MX1 AIP RUNX1 RPS6 FDPS MAP3K15 NDEL1 MFF IFNAR2 RNPS1 OGT ING5 SCYL1 RAD1 CDC25B SRA1 GFER SEPSECS CBX2 FNDC3A CAMK2D AXIN1 HMGN1 YME1L1 GNA11 DAP3 TSG101 ANKLE2 LCMT1 TGFB1I1 FAM120A PTP4A2 HNRNPC EIF4B LPAR2 BCAR1 UBE2G2 DIABLO SEC13 TBPL1 POLL HDAC3 MAP2K7 PTK2 ABCG1 MAPK7 MAGI3 OPA1 CD151 ADH5 TFAM PRKACB PSMA1 RPL13A AKR1B1 NFE2L1 DLG4 RPS21 MAP3K14 RAPGEF2 ISG20L2 VMP1 IFRD1 NDST1 DDIT4 EEF2 MGAT1 ATP6V0A1 WRAP53 LMNA BRAF GTPBP4 DLST NEDD8-MDP1 RECQL PON2 YWHAH PAK1 AMH DNASE1 SPECC1 DESI2 EI24 EPHX1 TAF10 PPP3CA RAB5A PAF1 PIP5KL1 MCM7 MRPL20 MCFD2 UVSSA NCOR2 NUP58 MCOLN3 SELPLG GNAI2 MPRIP MCPH1 AKAP8L COA8 SYMPK MAPK8IP3 EIF5A VIM CDC25C TPP2 SF3B3 UBE2V1 UACA AIFM1 LAMP1 PTGES3 KPNA1 THRB CNBP ERCC3 DELE1 COPZ1 AOPEP WEE1 CD44 ATG4A TCOF1 TERT RUMY1 CAPN10 SQSTM1 RCAN1 YY1 GRK6 MRPL30 ANTXR1 ZC3HAV1 ATF3 SMARCA2 PSMC6 ATG3 YWHAE CCND1 U2AF2 HNRNPA1 PAICS ARRB1 CENPI OGG1 APOE XPNPEP1 AURKB DDX39B SETDB1 CXCL3 AIFM2 BIRC2 ABCC10 NEU1 TNIP1 SMAD1 APH1B RPL35A EIF3E BACH1 PLAUR UBQLN1 CXCL2 NABP2 EIF2AK2 THOC1 UBE2V2 PSME3 NSMCE4A FBXL5 STAG1 ARFIP2 NOTCH2 HMGCR SDCBP DNM2 DMPK ZMAT3 LRRC8A RBBP6 BRD1 GPLD1 DNAJB2 SAE1 FBXO9 PDLIM7 PTRH2 CCNB1 RBM4B KPNB1 ZMYM3 CDC37 LAMB2 GLIPR1 LPIN1 STX3 MBOAT7 IL17RD ADAM10 RPS3 RABL6 KDM6A AKT1 CUL4A ENG NRIP1 PDE4B YWHAQ AKT3 TUSC2 FDFT1 TCIRG1 NPM1 SNCG MICAL1 GAPDH DUT BUB1 SLC11A2 ANXA4 SMARCC1 POLD1 DEDD NUMB TOLLIP RANBP9 OXSM ODC1 BUB3 DIDO1 PIAS2 AEN ATAD3A PPP4C SLC39A9 RGS3 SLC39A7 BANP PDIA3 MTHFR TDP2 HDAC8 POLR1C HSF1 VAPB SEC23B CFH MAZ MRPS30 HSPA9 SRPK1 BANF1 CASP8 PKMYT1 PQBP1 CTBP2 APOL1 FMR1 CSNK1A1 AXL DCLK1 RNMT ATIC SNW1 MTA2 EIF4E RPL38 PSMC4 GADD45B STX18 DDX5 ADPGK PXN DOT1L CELSR1 STPG1 LDHA NONO TUBA1A NT5E KDM2A TCP1 CERS1 BRMS1 SEMA3B UBTF TRADD SYF2 SNRPC ATF7 NABP1 SARM1 SBNO1 MAD1L1 TNFRSF14 CTNNA1 DCAF7 GUK1 RPL31 PPP1CA RBM5 UCHL5 TRAPPC3 SLC39A10 BCL2L1 MTA1 NAGLU GABBR1 MFGE8 PPM1A ANGPTL4 MTG2 FAAP20 PPP2R3A EXO1 HNRNPU PFDN5 CD9 MFN2 ATF2 ID3 PI4KB PTPRA RNF4 E2F6 USP7 NACC2 NFAT5 TFPI2 OAS2 KDM6B GLI3 PAFAH1B2 CHCHD6 YTHDF2 NUP54 YWHAB NFE2L2 AK1 KLF6 NFKB2 RPL10 PSMD11 FAH SWAP70 PNPLA6 MET HSP90B1 THOC2 EIF4A1 PSMA5 SMARCA4 POLR1D SAA2-SAA4 SOS1 SRSF3 NLRP1 CHST11 CDK2 AHNAK CDON TMEM123 MLXIP PACS2 MAF1 FUZ TOMM40 PLSCR3 SMARCD3 INPP5B C8orf76 DIS3 CUL7 FCHSD2 DCUN1D5 FAU DAB2 PAXX CPEB4 TM9SF3 PABPC1 MCRS1 MYO18A CASP10 DGAT1 THBS1 AKAP8 GPS2 CHTOP DPP7 MAD2L1 MAGOH PCBP4 ZBTB17 PHLPP2 GLS KCNQ3 EDIL3 FLNB DDIAS NET1 SF3A3 RAD51C TAFAZZIN USP10 KHDC1 E2F4 SFPQ PAFAH1B1 BAP1 FOXO3 CALR TRAF1 MOB1A PRMT2 DPP8 CLPB RPS18 CCNL2 PDCD2 PRMT5 SCN5A SNRPG TFDP1 NFKBIZ PPIA PRPF3 IGF2BP2 FOS DHCR7 HDAC9 YWHAZ PHF5A SLC20A1 UBE2I CKAP2L COPS5 NAA35 PSMD12 AKT2 SAR1A ANXA2 DIP2A TOP1 MAT2A ING4 CAV1 NFIB HLA-DMA TXNRD1 ATAD2 ZNF212 SH3KBP1 LTBR GIGYF1 ZNF268 TJP2 ST6GAL1 LAMTOR3 KIFC2 DPH5 PRKCZ COMMD4 GART FOSL1 NLE1 S100A4 FEN1 KDM2B CCDC47 PLSCR1 PDCD5 STIL MINK1 CTBP1 GNAL CUL1 RPS6KL1 PDXK STAT1 PALLD WDR48 PPP1R13L ELOVL1 SNRPB APEX1 PCBP2 LZTS2 SH2B3 MXD3 VPS41 ADRM1 WASF1 STK4 BNIP2 RSL1D1 HMGA1 ITGA6 REPIN1 BUD31 RPS11 PGF CGAS HIPK2 SIRT3 DSP PARP2 ADCY6 DHPS ZFAND5 SAT1 GMNN LAMP2 NUMA1 CNP SKP1 FUS SUFU PRPF8 LRPAP1 CD14 F3 MECP2 ARRB2 MARCHF5 RPL5 RPL6 CPEB2 EPOR PUM1 RBM3 COPB2 SLC41A2 PDK1 ATXN1 MBP SAV1 EEF1E1 BAX MTCH1 GABPB1 FUT8 YBX1 PTPRM GSN NDUFV2 TNK2 GINS1 HDAC4 SEMA3E SNRPF SPDYA ACIN1 STK25 MAPKAP1 SPRY2 TDG RECK DNM1 JUP DDX3X PRKAA1 PMS2 CDC42 PHB1 AREL1 PICALM SLC4A2 EIF2S1 CNOT2 GBA1 OTUB2 PHF1 YY1AP1 BRD9 IVNS1ABP BTG3 INPP4A SVIL MRPS7 DVL1 UBE2L3 KIF18B RIGI EIF6 ANP32E PLEC NNT LAMB3 BTF3 IKBKB GLRX2 RIC8B EZH2 RHOA TPT1 EEF1A1 KMT5A ADAMTSL4 AKAP12 FIS1 DHX9 SMARCE1 ABCB8 OGA PPP1R13B BAG6 CAPN2 DNAJC5 PTMA BRIP1 LSM6 NCKAP1 ETV5 RPS14 TYMS EHMT1 ABCC3 TRAF3 PIDD1 TSC22D3 FAT1 CARS1 RPL17-C18orf32 RPS24 NDC80 AFAP1 ATP5MK MARCHF6 IRF1 STK24 MSI2 ERP29 PJA1 NEK8 PTPRG KAT5 ALG3 NUDCD3 MUC5B JAG2 INTS1 CFB CELF1 ETS2 DCTD KAZN THOC5 SGMS2 CDK5R1 BRF1 SURF1 SLC8B1 MDC1 XAB2 SUB1 NR4A1 RPS6KB1 CARD8 STX6 EIF4G2 NRP2 PPP1CC ZFAND6 EMC3 EIF3F RND3 BBC3 TMBIM4 DNAJA1 PSMD2 ATP2B4 BEX3 KHDRBS1 PYGL ABCC6 DPH1 VEGFA PTPRK FST PPP1R12C CSNK1E OAZ1 TRAPPC1 PTEN USP39 SERINC3 HAS3 STXBP3 MYC PTPN6 COPS3 NSD2 SIRT7 PLAC8 ZNF124 CAMK2G EMP3 PPARD NPC1 NEDD4 TMEM132A CABIN1 ZNF274 AKT1S1 LAMTOR5 RPTOR PRDM2 ATG12 MLX RPS12 RPLP0 EPB41L2 GLIS3 PSME4 DEK MAPK12 EMD HSP90AA1 CHTF18 ARIH2 LARP1B MAP3K8 PDE4A TNFRSF11A PKM KRT8 CDK11A CERT1 CLK2 LRP1 PDGFC VHL DDAH2 FASN SETX AGAP3 PLIN2 MECOM XIAP JMJD6 EZR RELT SYVN1 CD59 TEX10 CITED1 MERTK PBRM1 BRAP RACK1 STUB1 LDLR ELF3 EMC1 MRPL13 UBR4 CDCA5 SREBF1 PPP1R10 TAF6 IGF2R SAA2 SET PTPMT1 MC1R HNRNPH1 MADD NUP205 SATB2 PPARG TFDP2 SLC46A1 HMGB1 DHX58 DPH2 DNAJB12 DOCK1 ESCO1 PTTG1 PAK4 SRRT EPG5 TNFRSF1A NRP1 IRF7 NOC2L PSMA3 CKAP5 ATG7 GALE LTK RPL7A RPL24 PPP2R5C SDHA SYNCRIP NR4A2 HELLS ITGA7 LAMA5 PLCG1 NOLC1 HEXB SIN3B ZNF304 AZI2 NR3C1 JDP2 PRELID3B BUD23 HYOU1 FTH1 CLDN7 MAPK9 CSNK2A2 INPPL1 SUPT6H C1orf159 SKA3 ATP2A2 CFLAR FHL2 PLCE1 ELOC EIF3C TRAPPC4 RAB35 ELAVL1 CASK HSPH1 FNIP1 NUP93 GLCCI1 EMG1 SNRPD2 BIN1 ITGB1BP1 FNTA GADD45A DGCR8 NME3 SLC7A1 CEMIP CDK13 ANKZF1 PDP1
Column: 41419_2023_6342_MOESM10_ESM.xlsx-Supplementary_Table_6-Unnamed_2
Caption: analyses focused on the categories of cancer driver genes, oncogenes, and tumor suppressors using 37**6**  Supplementary Table 6

Genes (896): SHOC2 AKT3 NFKBIA MAML2 WIF1 FGFR3 EIF3E RB1 EGFR ERG FGFR1 FAM47C RPL22 NEU3 HLA-A ILK FBXO11 SOX9 MAP2K2 CEP43 PTK2 TRAF7 DEK JAK3 ZFP36L1 UBR5 HSP90AA1 RSPO3 VAV2 AFDN CDH10 TCEA1 ROS1 DGCR8 CCNB1 DDX5 N4BP2 AJUBA CDH17 FOXO4 ECT2L CDK6 RNF43 ZNF804B TFRC MAP2K4 RAD51B BCLAF1 ZBTB7A ARID1B FAT4 SLPI SDC4 LRIG3 BCORL1 ALB CD79B CITED1 HOXD11 BTG2 PICALM EBF1 FCGR2B ZMYM3 KNSTRN REL ARID4B MYCL CYLD CDK4 SMARCE1 SH3GL1 ABCG2 HOXC13 KAT6B CBLC PPARG KTN1 ATM MITF SS18 PRRX1 RBM15 B2M PALB2 TLX3 ARID1A SDHA RET BAZ1A EZH2 TGFB1 DICER1 ATF7IP TFG RHPN2 WRN EIF1AX INS ERBB4 ZBTB16 SIX1 NF2 TRAF3 NUP214 SMO ELK4 ERCC4 TET1 ABL1 AKT1 NKX2-1 MAD2L1 ARID5B PIM1 BCOR ACVR1B MLLT6 STAT5B GATA1 PRDM1 DAXX PLD1 CBLB DROSHA REV3L CTNNA2 DIS3 CAMTA1 WHR1 USP44 MYB ETV1 FRG1 KLF4 FCRL4 PIK3R2 SPP1 ACVR2A PRKCI LGALS3 ZRSR2 ESR2 SIRPA SNAI1 CNBP CRNKL1 FH RNF213 RPL10 GNA13 DDX6 RHOC PPM1D RELA MGA FLNA ESR1 PROM1 BRCA1 GNAS IRS4 CIITA NACC1 LEF1 CEACAM6 RFWD3 IKZF1 CTNNB1 PTPN11 BRCA2 ID4 IRF8 CASP9 ELL KDSR NIN PAX5 KNL1 SS18L1 SDHC SYK LEPROTL1 PRKCB NRP2 PMS1 FOXG1 C3orf70 ZNF429 IGF2BP2 TEC PIWIL1 PIK3CB PBRM1 RSPO2 EPHB4 SALL4 MTCP1 ANGPT2 LZTR1 CCDC73 IL18 GRM3 ABCB1 ARRB2 NES TFEB USP28 PYGO2 HEYL CD58 PTPN6 HK2 ARHGEF12 KMT2C FASN PDS5B SMC1A ARHGAP5 LGR5 CD209 PTHLH SMAD2 CARD11 GATA3 ATF3 XPC KDM5A LCK CD28 NUP98 NR2E1 BCL9L NCOA4 FLCN NSD3 ACVR1 PRF1 TRIM24 NONO RPN1 LPP BMP5 CD79A NOTCH2 FKBP9 TCF12 MAPK1 FOXM1 ACSL6 KLHL6 P2RY8 MSH6 DOT1L SF3B1 ZFHX3 IL21R AR RXRA SH2B3 OMD IGF1R JMJD1C STAT6 CHCHD7 MED12 AKT2 PRDM16 BAX BCL2 NTHL1 ARHGAP35 SETD2 CCND3 CDK12 NBN ODF2L FAT3 CDH1 ALDH1A1 KLRK1 DDX10 CASP3 H3C2 SOX2 NDRG1 NFKB2 TAF15 PCM1 ACKR3 FANCC CDC20 ACSL3 DNM2 ATF1 RALA DNAJB1 PEBP1 KMT2D SMCP EXT1 TRIP11 PDGFRA SMARCD1 H1-2 FANCD2 PABPC1 PHOX2B A1CF MAPK8 RAD21 TOP1 SLC27A3 TNFRSF14 RPL39 CRTC1 CASP8 OLIG2 VHL FEV CLTCL1 ANXA3 CREBBP MB21D2 KEAP1 RECQL4 TTK DNMT3B PAK6 PDE4DIP CRTC3 FAT1 ARHGAP26 CALR ERBB3 MEF2B POLE FBXW7 ATP1A1 MCM7 JAK1 NTRK1 ETS1 SMAD3 CTBP1 KCNJ5 NFKB1 GOPC GPS2 PTPRK IKZF3 TMPRSS13 H3-3B STAT3 PTPN13 ENPP2 MGMT LASP1 BIRC3 AXIN1 AFF3 BMPR1A DDIT3 KLK2 SDHAF2 FEN1 PPP2R1A KDM6A HOOK3 EMG1 MLH1 PAX7 RBMX PAX8 CCR7 RASSF1 ATRX CXCL8 ID3 EML4 TNFRSF11A FAM135B NCOR2 TERT PAX3 ATR DYRK1A CHD4 KRAS GPC3 HGF CLP1 CREB3L2 MECOM FHIT FAS DNMT3A DCC LIFR PREX2 APOBEC3B RHOH SKI RALGDS MLLT3 FLT4 DDX3X HOXA13 ANK1 ZNRF3 SHC1 ELN RPL5 LMO1 TAL2 CSF3R KAT6A BIRC6 ITGAV PML GLDC EPHA3 PPP6C TLE1 RUNX1T1 EPHA7 PLAG1 FGF4 POU2AF1 MET SDHD FOXO3 CHEK2 TSC2 CUL3 CLU XPO1 LYL1 TRIM33 CTNND1 SSX4 CDC23 PHF2 RABEP1 CCNE1 SOCS1 FANCA EPCAM HEY1 GTF2I SPARC F2RL1 H4C9 SOX21 PTK6 RMI2 TAF1 HIP1 LMNA MDM4 TRIM27 TNC SOS1 SSX2 FNBP1 MYO5A MMP14 TET2 ASXL1 HSP90AB1 CCR4 ROBO2 AICDA BCL11B EPO CRLF2 MAF IDH2 SFRP4 PAK1 CBFB APC TAL1 CD70 RANBP2 EZR NFATC2 TP53 VAV1 HOXA11 CBL HNF1A BCL11A ROCK2 MSH2 MBD6 MSN NCOR1 CNTFR PATZ1 PIK3R1 PHF6 STIL KDM5C PRDM14 CDC50A STRN PMS2 POT1 POLD1 RBBP6 NSD1 CARS1 FLT3 MLLT10 MEN1 SOX17 SUFU TGFBR2 TPM3 IL6ST CCND2 SMARCA1 CCDC6 MNX1 CCND1 ITGB1 ELF4 CDH11 MECP2 HLA-B RAD17 NCOA3 PRCC RAP1GDS1 MSI2 SGK1 ERCC3 SBDS ATIC TENT5C AXIN2 DNMT1 AMER1 EPS15 NRP1 SRSF2 CDX2 CDKN2C HERPUD1 FIP1L1 KLF6 BCL9 CD74 MALT1 FOXP1 CYSLTR2 ARHGEF10L BRD7 CDKN2B TFPT BMI1 ERCC5 TCL1A EED SUZ12 SLC34A2 ZEB1 AKAP9 SFPQ GDF15 CIC MAP3K7 CCN2 BRD3 ISX RGPD3 DTX1 EEF1A1 ETV4 BTG1 ELF3 CDKN1B SMAD4 CREB3L1 BTK MYH9 NPM1 SLC45A3 WWTR1 PCBP1 PTPRT TMPRSS2 PRKAR1A DCTN1 BARD1 MSH3 ABI1 PLCG1 ARID2 CTNND2 LCP1 ZC3H13 IRF4 FGFR4 MYH11 TCF3 RRAS2 GLI1 TBX3 TWIST1 BIRC7 GPC5 LMO2 BRAF FUS TMEM127 NF1 YLPM1 STAG1 MDM2 CSMD3 CEBPA ZNF479 SMARCA4 LATS2 RUNX1 MPL CYP2C8 DDB2 CS CREB1 IL1B TCF7L2 BAP1 USP8 ARAF HDAC2 FOXL2 ETNK1 BUB1B XPA SRGAP3 CANT1 NFATC1 EP300 CLIP1 FOXR1 TP53BP1 ZNF331 MN1 POLQ JAK2 ZNF384 PLAUR NAB2 SMARCA2 BCL6 U2AF1 FOXO1 SPRED1 TNFAIP3 SND1 SSX1 NCOA2 EWSR1 HOXC11 ETV6 CUX1 COL2A1 CHST11 HIF1A CTCF PER1 PRDM2 LATS1 S100A7 MYC KIT GMPS WNK2 NUP93 CCNC ERC1 FBLN2 USP6 H3-3A BCL2L12 PRKACA FOXA1 CCDC66 CCNB1IP1 PRPF40B BRIP1 NTRK3 NFKBIE MLLT11 CNTRL PTPRB HRAS SMARCB1 GRIN2A MLF2 WAS MAX EIF2AK3 CASP1 RIOX2 MMP1 MACC1 COL1A1 PDGFB DDR2 YWHAE SDHB ALK SKP2 CDC73 ERBB2 EIF3H SPEN MTDH HMGA1 STK11 IFNGR1 PTPRD NFIB ERF STAG2 NACA IL7R RASA1 ETV5 CHD2 TRPM7 H2AZ1 CD44 TYRO3 MYOD1 USP9X NBEA TSC1 RGS7 HLF NQO1 IKBKB JAZF1 GNA11 CNOT3 HMGA2 ERRFI1 GAS7 NUTM1 LAPTM4B SRSF3 CPEB3 FOS RIT1 RAD54B MMP13 NUMA1 LIN28A PTEN ATP2B3 SPOP SET IDH1 EPAS1 EXT2 CNR1 TPM4 JUN RAC1 REST ZNF521 MYCN CD274 ARNT MRTFA MAP3K13 MAFB FUBP1 PRB4 ABL2 SETBP1 DCAF12L2 FLI1 PSIP1 TLX1 RELN BCR HNRNPA2B1 KAT7 MAP2K1 POLG FSTL3 CHIC2 DHX29 NT5C2 PPFIBP1 FANCG SNX29 ST14 SETD1B RHOA RAF1 BCL3 TPR LRP1B NOTCH1 EPHA5 LARP4B SIX2 NSD2 CDKN1A TFE3 ASXL2 MLF1 AFF4 FES CNBD1 FGFR2 IL2 ARHGEF10 NR2C2 CACNA1D ZNF292 RHOB AFF1 RBM10 MAP3K1 TNFRSF17 PAFAH1B2 KDM5B ZMYM2 HOXA9 NR4A3 RARA CDKN2A ERCC2 ID2 NRAS CLTC SETDB1 RBM43 EIF4A2 GNAI2 MMP9 TRRAP GOLGA5 MYD88 KIF5B CSF1R ITK KMT2A ASPSCR1 IL10 FANCE GNAQ PTCH1 TBL1XR1 CBFA2T3 MMP10 GPHN NCOA1 MLLT1 MUC1 BRD4 GATA2 PBX1 MTOR AGAP2 BCL10 FZD7 CXCR4 WT1 TP63 HOXD13 TSHR SRC POU5F1 KDR PTPRC MAPK11 MUTYH NRG1 BLM PTP4A3 PDGFRB PIK3CA QKI PDCD1LG2 EIF5B FANCF BCL7A NFE2L2
Column: 41419_2023_6342_MOESM9_ESM.xlsx-Supplementary_table_5-Supplementary_Table_5_List_of_cancer_relevant_factors
Caption: 3761 genes, corresponding to 2409 exon-centric (Fig. 2B, C and Supplementary Table 1) and **5**  Supplementary Table 5

Genes (1089): NRCAM MT1F EGR1 CAV2 BMP2 HSPB7 TAGLN GATA5 BARD1 CYB561D2 SMARCA2 EXTL2 FOXO3 FRS3 EGR2 SSBP2 SOCS1 AHR OSGIN1 KIF7 TNK1 BAX APAF1 CSRNP1 SHPRH MTUS1 RTN4IP1 MPP3 PLCD1 FZR1 PTCH1 MINDY3 HIC1 HCAR2 DLK1 GSTM1 DNAJB4 BCL6B NF2 CDH5 XPO5 SMO KDM3B CBL SLC5A8 DAPK3 EPHB3 ARB2A FOXO6 PPM1A TMEM127 TNFRSF10B SMAD2 RASL10B ACVR1C CUL3 CDKN2C ESRP1 ZNF668 VEGFA HECA PLAGL1 TSPAN13 PIN1 NR4A1 EIF3F ZFP82 CPNE7 PTPN23 ACHE PCDH17 DAPK2 NCOA4 ZYX HIPK2 SH3GLB1 IGFBP3 GNAT1 BLID CSMD1 RASSF10 MYO1A PEG3 NF1 DLEC1 SIRT4 EEF1E1 CIC CD4 VEZT ZBTB48 PLK1 PPARG THY1 TCF4 PHLPP2 AIF1 GJA1 UNC5D RIGI CDK6 GADD45G ZNF382 YAP1 DFFA TSC22D1 ARG1 ANXA1 CNDP2 JUP DNMT3B FLCN EPHB2 L3MBTL4 NOTCH2 IER3 CDKN2A ZNF292 PTPRK IFI16 TOM1L2 FXN CCDC136 TP73 UHRF2 RPL5 IRF1 LRRC3B PMS2 STK11 MCPH1 DCDC2 HPGD UIMC1 ATP8A2 GTPBP4 BTG4 GJB2 FOXA2 TCF3 STEAP3 WFDC1 MAP3K4 E2F3 HIVEP1 PLK5 AHNAK IQGAP2 MME CDH4 TRIM31 PPP2R5C ZFP36 AFAP1L2 SDHB THRB PARK7 EAF1 BEX2 HIF1A SLC67A1 EMP2 RCHY1 CDH1 SPTBN1 MTAP BRMS1 ASCL1 ISG15 PDCD4 RPS6KA6 IGFBPL1 PLD1 LEFTY2 SYNPO2 ASS1 LRIG3 ETV6 DMTF1 TRIM13 CACNA2D3 DNAI7 MT1G RUNX2 PRICKLE1 DUSP9 KRT19 DDB2 MUTYH EZH2 ZMYND10 DPP4 PANO1 CST5 AXIN1 SOX11 BTG3 EI24 PROX1 OPCML RPL11 EPB41 SLIT2 RAP1A RPRM ING1 STAT5A MSMB GORAB E2F2 DNMT1 FAS FH NR1I2 TOPORS RBL2 RAB7A CDKN2B EXTL1 CREB3L1 CEACAM1 CREBL2 CTNNA2 CASP8 ARHGAP29 IFT88 MT2A TGFBI NRF1 NOP53 ASXL1 EIF2AK2 CAMTA1 RHOA INTS6 NTRK3 GPC3 EIF1 SMARCC1 CYB5A CHEK1 KLF4 ELOA BTK ITGA7 SPI1 ZDHHC2 PDGFRL IRF3 CDC73 KLK10 LRP1B MAP2K4 FOXD3 SRGAP3 MBD4 LIMA1 DAB2IP AXIN2 ARID1A LMNTD1 PDSS2 ERRFI1 NBN RBX1 RASSF1 SEMA3F NSD3 UBE2QL1 AIMP1 TSC1 TWIST2 HTATIP2 RARB DCLRE1A RPL10 TMPRSS6 UBIAD1 PPP3CC HSPD1 PRKN EFNA5 UVRAG TP53 CUL5 LEFTY1 NPM1 FOXP1 PLCE1 NME1 RBL1 MMP11 DKK3 DENND2D CAT PKNOX1 HACE1 ADAMTS9 E2F1 PIWIL2 BRF1 FLNA SERPINI2 IGFBP7 ROR2 RECK ALOX15B KAT5 PDLIM4 TXNIP ALOX15 CSF2 PLA2G7 CRIPTO MLH3 CDCP1 NAPEPLD LZTS1 PRKAR1A BATF2 PARP1 SHISA3 CHST10 AIMP2 ABI2 BLNK DPH1 DCUN1D3 TRIM32 EGLN1 CNTNAP2 LITAF MST1R TTC4 PAF1 TPTE2 ACY1 TP53BP1 IL17RD GSDME CHFR GKN1 KLK6 RBM14 CLDN23 HACD4 RASSF5 PIAS1 TCTA BCL2L11 LRIG1 FANCG EZH1 VIL1 TIMP3 BICRA LGI1 PHACTR4 SIRT2 KL BIN1 PRDM4 NFATC2 PRDM1 PACRG PHOX2A BRCA1 ITGA5 RNF8 PTPN11 GADD45A VPS53 PLAAT3 MADD RASSF8 CXCL10 RNH1 SIRT6 MOB1B CEACAM7 UNC5C PANX2 MDM4 EXT2 HOXB13 FAT1 STK10 GUCY2C ZDHHC17 DCC THRA FES CSNK1A1 CABLES2 GPC5 SPARCL1 EPHB4 WNK2 PHLPP1 NNAT SCRIB DIRAS1 CCAR2 EXTL3 BASP1 RHOBTB2 WWOX BLM HTRA1 SMAD3 SCGB3A1 XRCC5 ONECUT1 CDKN1B PER2 MYO18B DMD ATMIN WDR11 BTG2 DCN VIM MIA2 PGRMC2 BMP4 SLC39A1 IRF8 CD44 CHD1 DIDO1 ADAMTS18 SFN GLIPR1 IFNA1 SLC39A4 FAM120A HSP90B1 LIN9 DOK2 TSG101 SIRT3 AHCYL1 ITGB3 SOD2 HEPACAM RACK1 LSAMP SETD2 TIPE2 PKD1 GSN LHX4 TFPI2 CAMK2N1 SFRP4 IGFALS KRIT1 WNT7A RUNX1 PML SPOP PPP2CA LLGL1 CTCFL RASAL1 DNMT3A PALB2 PPP2CB SMYD4 SCYL1 RND3 BAP1 CBFA2T3 TRIT1 SDHD KANK1 BRD7 GADD45B DAPK1 FUS NINJ1 PCDH10 AJAP1 ZC3H10 FADD CBX5 PEBP1 CRNN NRBP1 PAFAH1B1 AKAP12 FBXO31 GLS2 HLTF CYGB EFNA1 MAPKAPK5 EEF1A1 PTPN1 DNAJB1 HNF4A NR4A3 RBBP8 DUSP22 KDM6A CDK2 S100A11 XRN1 DUSP6 NEDD4 EPB41L3 MAP4K1 SDHA BRSK1 SP100 MCC DKK1 SEC14L2 APC2 CXCL12 DIABLO IL24 ARF1 TET2 DACH1 TSC2 PLAAT2 SFRP5 FHIT RTN4 IL17A FBLN1 CTNNBIP1 VSNL1 CCN2 TP53BP2 DUSP26 RANBP9 RBBP7 RBM4 SALL4 BNIP3L TBX5 MYBBP1A HOMER2 CAPG MUS81 PHLDA3 EXT1 PTPN6 PHB1 MAPK10 FRK PDCD5 CD82 GGNBP2 CHD5 HBP1 GSTT1 HRG CAV1 EDA2R CDH11 THBS1 NOTCH1 WNT5A EHD3 NR0B2 ATR MAT2A SALL2 EPHA3 PGR BRCA2 PLA2R1 ZBTB7C PPP1CA CHEK2 NEURL1 RBP1 MLH1 JDP2 SLC26A3 IRF4 CNOT3 FSTL1 TGM3 CNN1 ATM SMAD4 EHF PPP2R2C DLG1 BMPR1A NIT2 CDH13 RB1CC1 CLU MUC1 HINT1 FBP1 RASL10A GRIN2A KDM8 SRPX ETS2 ANXA7 ALPL SOX15 SIAH1 PAWR MIA SIRT1 SUFU WRN TCHP FHL1 PPM1L ZFP36L2 CEBPD GPX3 CXCL14 STRADA DEUP1 MT1M ST13 FBXO32 SFRP1 TFE3 SAFB2 BUB1B TRIM35 NDRG1 RNF144A RASAL2 CXXC4 SMCHD1 VWA5A PMS1 PEA15 SH2B3 PCGF2 TSPAN32 MAFA AHRR FABP3 PPP2R1B SOX1 TNFSF9 SFRP2 NUPR1 EPHB6 CUL1 ANP32A MXI1 STAT1 PTPRJ UFL1 STUB1 TGFBR3 NFKB1 BMP10 CDX2 KISS1 CCAR1 PFN1 CYLD MARVELD1 NOL7 PRKCD AIP PYCARD SAMD9L SPINT2 UNC5B ZMYND11 ZHX2 PTPRC LGALS7 ALDH1A2 GLI1 TNFSF12 CTDSPL ESR1 SKIL TUSC1 HSD17B7 NFATC1 WNT11 GBP1 PPARA SUZ12 BCORL1 THSD1 IRAG2 POU2F3 MOB1A RBM38 PDX1 CEBPA ZBTB18 ECRG4 IRAG1 CMTM5 CADM1 RASL11A ANAPC1 NEO1 FAT4 PTPA PBRM1 S100A2 CXCR2 CREB1 HTRA3 EYA4 ARID3B TTF1 PTPN12 KMT2C SYT13 BMAL1 SPRY4 DND1 PYHIN1 MAFB RASSF3 GPRC5A ZBTB16 GADD45GIP1 ETS1 IGFBP5 IKZF2 SMARCB1 EMP1 PAIP2 ARMC5 LRRC4 PRKAA2 EBF3 EDNRB SGMS1 PAX4 GATA4 MAL RUNX3 ARL6IP5 ARL11 CHUK CXXC5 GALR1 HIRA NCOA5 SEMA3B SEPTIN4 DSP IDH1 EED DNAJA3 LAT2 POU6F2 PRDM2 COPS2 ITGAV IGF1 GKN2 PAEP PCDHGC3 SERPINB5 IGFBP4 AGAP2 NRSN2 CABLES1 ADARB1 ATF3 UNC5A BHLHE41 IKZF1 NGFR PAX6 PLAAT4 DAB2 LTF SAA1 TREX2 HTRA2 DSC3 ARMC10 ESRRB FBXO25 KLF10 IRX1 BLCAP RBM6 PTEN TRIM15 RAD51C NPRL2 BBC3 DDX5 TAT NDRG4 G0S2 NUAK1 CCDC154 NUMB ST7 ZIC1 PLK2 CST6 PRKCB COL4A3 ADAMTS8 DNAJC11 PLXNC1 RITA1 BCL11B CUX1 IKZF3 XAF1 MCTS1 DEFB1 ARHGEF12 AIM2 SYK KDM3A YPEL3 HIVEP3 ING2 VDR SPARC RNASET2 DOK1 VHL BECN1 TMPRSS11A CADM3 TNFAIP3 UBE4B PRODH ZFHX3 HDAC3 SOX7 TFAP2A FOXP3 BANP MTSS1 PRKCI NHERF1 MNT FBXL13 C10orf90 SPINK7 CDK2AP2 PLEKHG2 LATS2 RINT1 PTCH2 FOXO4 AMER1 MEN1 DDX3X LIFR NKX2-8 STARD13 KDM5A PTPRT SCUBE2 ADGRB3 NKX3-1 ZNF185 CDH17 EAF2 PF4 KLF5 CTBP1 ING3 TRIM24 SIK1 RBMS3 PDS5B THOC5 KLF6 CCNDBP1 TBL2 DIRAS3 SYNM ARHGAP35 ECT2 CYB5R2 ING4 MSH2 MARCKS AGTR1 SMARCA4 DUSP5 MZB1 WDR48 CCNC KCNRG NOTCH3 CADM2 DOK3 BCR CDK2AP1 NDN CMTM3 RCN2 GPR68 TRIM62 GABARAP TNFRSF12A CDKN1C RASSF4 NDRG2 LXN HOPX BIK AZGP1 UCHL1 VCL GANAB COL18A1 ZBTB4 RBMX GNMT GREM1 ARID2 PTPN13 TNFRSF18 DMBT1 TES USP12 PRDM11 PNN THBD FYRD1 RAP1GAP ROBO1 MAX TUSC2 GSTP1 RASSF2 MCM9 CREBBP DLC1 FOXC1 RNF111 BMF DENND2B TP63 FBXW7 SPRY2 MAD1L1 SAFB PLA2G2A TSSC4 BCL10 LATS1 CDKN1A CDK11B FLT3 SKP2 ITGB1 PTPRD PINX1 WIF1 CUL2 MFSD2A CTNNA3 TRIM3 RPA1 H2AX ILK PTPN2 APC DDR2 RPS6KA2 RAB25 TCEAL7 TSLP DICER1 ID4 GAS1 AKR1B1 PCDH9 CASP5 CREM PHC3 HDAC1 NPAS2 MAP3K8 NEDD4L RBM5 KIF1B CTNND1 MYH9 CLDN1 ADGRB2 LHX6 ARHGAP20 PPP1R1B PLPP1 EPHA1 ERF NDST4 TGFB1 ERBB4 PTGDR LIMD1 IGF2R TCF7L2 CIZ1 PRKCE SASH1 FOXL2 CAVIN3 FOXA1 MFHAS1 CASP2 CDO1 MAF BRINP1 TMEFF1 RHOB AMH ADPRH EPHA2 OSCP1 ABCG2 STAT3 ING5 PRR5 PLEKHO1 CCN6 CDKN2D TNFRSF10A NUP98 NR2C2 TGFBR2 ESR2 CUL4A PRDM5 OLFM4 PLCB3 BMPR2 PLPP5 LOX WT1 IRF5 KCTD11 CADM4 DUSP1 DACT1 PCDH8 PHF6 ZNF366 RAD23B TP53INP1 PRKAA1 ANGPTL4 EPAS1 MDC1 TMEFF2 RNF180 TANK USP33 SHQ1 MST1 CTCF MN1 MAPK9 RNASEL CITED2 CTBP2 INPP4B RB1 TUSC3 CFTR SELENBP1 SOCS3 SLX4 EGLN3 GSK3B NBL1 COP1 FOXO1 PHLDA2 PAX5
Column: 41419_2023_6342_MOESM9_ESM.xlsx-Supplementary_table_5-Unnamed_2
Caption: 3761 genes, corresponding to 2409 exon-centric (Fig. 2B, C and Supplementary Table 1) and **5**  Supplementary Table 5

Paper: PMC10719380 (part 4 of 4)
